Paper: PMC13757092
Source: Rummagene, which extracts columns of genes from supplementary tables. Genes are given as human symbols even where the study used another organism, and not in the table's order.

Column: v1.xml-Table_3-Unnamed_5
Genes (20): SCRN1, ARID1B, TMPRSS15, LUZP2, CACNA2D4, RTN1, MECOM, MEGF11, TXNRD3, MTMR4, CCNJL, MAPK10, ATP8A2, SCFD2, RBFOX1, ANK3, OBSCN, SMAP1, CHST11, DVL1

Column: 12711_2026_1107_MOESM12_ESM.xlsx-Table_S5-Unnamed_19
Genes (253): LIFR, NREP, MBLAC2, CCDC171, TENT2, UBQLN1, TCF7L2, PSIP1, HINT1, KDM4C, SEMA4D, SPATA2L, CERT1, RAB28, ARHGEF38, EGFLAM, GLIS3, DIRAS2, CHRNA6, HSPB3, ACSL5, ATXN1L, MSMP, IDNK, ZDHHC6, GKAP1, MARCHF3, SKIC3, UBE2R2, TENM2, TNPO1, PHLPP2, VTI1A, NUP155, POLR3G, IQGAP2, ADGRV1, CELF4, GBA2, FANCA, AARSD1, C1QTNF3, TAF1C, ZNF606, FEZ2, SPATS2, ADAMTS6, SPTLC1, CMYA5, KRT8, ZNF821, TAL2, MC1R, CREB3L4, BCDIN3D, KRT75, RND2, GSTCD, TLN1, NNT, CRIM1, TMEM167A, KIF24, IL7R, NCBP1, SLC4A9, BNC2, SEMA6D, TCF25, MCTP1, CWC27, THAP1, PARD3, PRKAA1, ZNF438, GHR, HCN1, AMACR, SLC1A1, GADD45G, ROR2, RGP1, SGCZ, SREK1IP1, SSBP2, GALNT6, DPP6, KRT7, TMEM8B, RGS7BP, OXCT1, CTXN3, TSTD2, SYK, G6PC1, FKTN, CPNE7, TTC33, TMEM161B, TMEM132C, FER, KRT18, TPM2, TRIM23, ERAP1, DCAF12L2, LMNB1, EMB, RUSC2, TRAPPC13, PMAIP1, PSD3, POLK, MED18, RUNDC1, CELA1, SV2C, ZNF302, ATP8B4, PTGES3L, PSME3, RPL27, SLF1, CAST, CPLANE1, CHD1, KRT3, SPEF2, RNF38, CPLX1, MAST4, UNC13B, IFNW1, DNAJC22, AQP5, ANKRD11, ANKRD55, HMGCS1, CENPK, RPL13, C7, FRMD3, ZIC1, XRCC4, HOMER1, MYEF2, KIAA0825, RIMOC1, IFI35, HBEGF, SREK1, COX7C, RAB3C, C5orf34, NIM1K, NRG1, CHRNB3, DEF8, PRRC1, LYSMD3, TMOD1, ANKDD1B, EDIL3, KRT5, NUDT12, LINGO2, PIK3CG, PHAX, ARL15, RGMB, PFDN1, PAIP1, UBAP2, RNF170, ARSB, PRPH, SLC4A8, KRT71, VPS9D1, CDK10, DGKQ, MEGF10, CCDC71L, SNX18, KRT80, RICTOR, BRCA1, VAT1, IST1, UBAP1, INTS12, EIF4B, CYSTM1, CNTD1, PARP8, TDRD7, JMY, PCLO, TMEM38B, ARB2A, FCHO2, TUBB3, BECN1, GNE, C1QL4, DPEP1, ZBTB35, WDR70, HOOK3, SPG7, FYB1, DMGDH, KHDRBS3, CHMP1A, NIPSNAP3A, KRT6A, AQP2, TTC39B, PDZD2, FAM81B, ZNF276, TMEM267, OSMR, CLTA, RASEF, SHB, CNTLN, MCRS1, NTRK2, FAIM2, AP1G1, FBXO4, SLC45A2, RPL37, NUDT2, PIGG, SHLD3, PRLR, ZSWIM6, NR2F1, ABCA1, AOC3, PPA2, SPAG8, DBNDD1, SPIRE2, NPR2, ANKHD1, ITGA7, CCDC152, TECTB, ZIC4, PPWD1

Column: 12711_2026_1107_MOESM14_ESM.xlsx-Table_S7-Unnamed_4
Genes (26): ZNF827, DVL1, ATP8A2, FAM135A, PDGFRA, RAD52, PWP1, ERC1, PPP6R2, PPARGC1A, KIF1B, FRMPD4, SRPX2, INPP4B, MSL3, WNT5B, ATAD3B, RIMS1, APC2, AGRN, DST, SMAP1, SYN3, KIAA1549, OBSCN, IGFN1

Column: 12711_2026_1107_MOESM15_ESM.xlsx-Table_S8-Unnamed_4
Genes (33): NGFR, HIVEP3, SPOCK1, LIN28B, MGAT3, KALRN, MEGF11, GNB4, CCNJL, SHANK3, HSPG2, INPP4B, NAV3, MPPED1, LUZP2, TACC2, SMAD1, DAZAP1, ARID1B, IGSF3, RFX4, MECOM, SRGAP2, DLGAP1, TMPRSS15, VASH2, UQCC1, ZNF827, SLC41A2, CCDC14, IGF1, DENND5B, SYTL3

Column: 12711_2026_1107_MOESM16_ESM.xlsx-Table_S9-Unnamed_4
Genes (18): NIN, WDFY3, ANK3, PHACTR4, WASHC4, SHANK3, SLC41A2, PPP1R1C, NOPCHAP1, RBFOX1, SH3PXD2B, CHST11, INPP5F, RTN1, CACNA2D4, C8orf34, CARD9, SCFD2

Column: 12711_2026_1107_MOESM17_ESM.xlsx-Table_S10-Unnamed_4
Genes (22): RBFOX1, PPM1J, PLXNA2, NCLN, ASIC2, IGF2BP1, NTRK3, UNC13A, NPC1, SAFB, DGKI, SKAP1, AFF3, ADCYAP1, MAML3, ZBTB20, DNAJB6, CHD2, PTAR1, CHST11, TXNRD3, NIPAL2

Column: 12711_2026_1107_MOESM18_ESM.xlsx-Table_S11-Unnamed_4
Genes (16): MTMR4, MAPK10, KDM5A, GALNT2, ABL2, NUCKS1, RAB4A, SUSD4, RPN2, ERO1B, ANKRD28, GHRH, SCRN1, GPR137B, CACNA2D4, WNT5B

Column: 12711_2026_1107_MOESM19_ESM.xlsx-Table_S12-Unnamed_4
Genes (34): LDB3, CDKAL1, ARHGAP6, HIPK1, VPS13B, MID1, CDAN1, ELMOD2, MSL3, STAB2, NR2F6, SLC16A1, GRID1, NUAK1, RABGAP1L, UBE2Z, SYT6, GRM5, PBX1, CACNA2D2, PLXNA2, IGFN1, JARID2, VWA8, PIEZO1, RNF144B, FRMPD4, AHCYL1, OPCML, PLEKHF1, CRMP1, EDC3, CDT1, JAKMIP1

Column: 12711_2026_1107_MOESM20_ESM.xlsx-Table_S13-Unnamed_4
Genes (20): NDUFV3, SPTLC3, ALKBH8, TACC2, NBEA, CRABP1, FBRSL1, PDGFD, JAG1, SUSD5, HNRNPD, PAK5, DCLK1, TRPC4AP, NALCN, ZC3H3, NECAB1, CPNE3, MMP24, GJA8

Column: 12711_2026_1107_MOESM21_ESM.xlsx-Table_S14-Unnamed_5
Genes (15): GRID1, CCNJL, ZC3H3, RBFOX1, SCRN1, ATP8A2, PKP1, MAPK10, NUCKS1, SLCO3A1, AUTS2, LUZP2, CELF5, SLX4IP, IGF2BP1

Column: 12711_2026_1107_MOESM22_ESM.xlsx-Table_S15-Unnamed_4
Genes (5): ATP8A2, ERC1, PRDM16, CD99, RAD52

Column: 12711_2026_1107_MOESM23_ESM.xlsx-Table_S16-Unnamed_4
Genes (8): ZNF827, GABRB2, SMAD1, TMPRSS15, INPP4B, RFX4, CCNJL, LUZP2

Column: 12711_2026_1107_MOESM25_ESM.xlsx-Table_S19-Unnamed_4
Genes (8): ERO1B, RAB4A, SLX4IP, SCRN1, MAPK10, GPR137B, NUCKS1, AUTS2

Column: 12711_2026_1107_MOESM26_ESM.xlsx-Table_S20-Unnamed_4
Genes (6): GRID1, ARHGAP6, PKP1, FRMPD4, MID1, SLCO3A1
